Source: Rummagene, which extracts columns of genes from supplementary tables. Genes are given as human symbols even where the study used another organism, and not in the table's order.

Genes (1280): ABCB10, ABCC9, ABHD10, ABHD14A-ACY1, ABHD18, ABHD4, ABLIM1, ABR, ACKR1, ACKR3, ACO1, ACP1, ACP6, ACSL4, ACSL5, ADAM12, ADAM32, ADAMTS15, ADAMTSL5, ADAT1, ADCK1, ADCY1, ADGRA2, ADGRG3, ADGRL4, ADGRV1, ADI1, ADSL, AFAP1, AFF2, AFG3L2, AGAP5, AGAP6, AIFM1, AIG1, AJUBA, AK4, AKT1S1, ALG14, ALG8, ALPL, AMD1, AMPH, ANAPC13, ANGEL2, ANKFY1, ANKRD26, ANKRD27, ANO3, ANTXR2, ANXA11, AOX1, AP3D1, APOL6, AQP11, ARHGAP12, ARHGAP18, ARHGAP24, ARHGAP25, ARHGAP31, ARHGDIB, ARHGEF1, ARHGEF2, ARHGEF28, ARID5B, ARIH2, ARL4D, ARMC10, ARMCX2, ARRDC3, ARSJ, ASAP1, ASAP2, ASCC1, ASF1A, ASRGL1, ATF5, ATG4A, ATL1, ATP10D, ATP11A, ATP11C, ATP1A3, ATP1B2, ATP8B2, ATP8B3, ATP9A, ATXN10, ATXN7L3B, AURKAIP1, B3GNT5, B4GALT1, B9D2, BANF1, BAP1, BBOF1, BBS2, BCAM, BCCIP, BCL2, BCL2A1, BCL7A, BCORL1, BEST3, BEX1, BIRC2, BLMH, BLVRB, BMAL2, BMP2K, BNC2, BPNT1, BRICD5, BTBD8, BTN3A1, C12orf57, C14orf39, C15orf61, C18orf54, C1QTNF9B, C1S, C1orf53, C1orf54, C1orf56, C2CD2, C2CD3, C5orf24, C5orf34, C7orf25, C9orf153, CA12, CA8, CAB39L, CACNA1A, CACNB1, CACNG7, CADM3, CADM4, CALM1, CALU, CAMK2G, CAMK4, CAMKK2, CAMSAP1, CAMSAP3, CAPN2, CAPN6, CARD10, CARNMT1, CASD1, CASTOR2, CATSPERT, CBX5, CBY1, CC2D1A, CC2D2A, CCDC136, CCDC167, CCDC169-SOHLH2, CCDC28A, CCDC85B, CCL3L3, CCM2, CCNE1, CCNF, CCNL2, CCP110, CD163L1, CD164, CD180, CD200, CD22, CD320, CD47, CD59, CDA, CDC26, CDC42SE1, CDH4, CDH6, CDIN1, CDK5, CDK5RAP3, CDK6, CDPF1, CDS1, CDYL2, CELSR2, CEMIP2, CENPH, CENPV, CEP104, CEP250, CFAP418, CFAP45, CFAP97, CGAS, CGB8, CHD5, CHD7, CHIC1, CHML, CHN1, CHPF, CHRNB1, CHST4, CISD1, CITED1, CITED2, CKMT1B, CLCN5, CLGN, CLMB, CLSTN2, CLU, CMTR2, CNKSR2, CNKSR3, COIL, COL13A1, COL16A1, COLGALT1, COQ3, COQ8A, COQ9, CORIN, CORO2B, COX18, CPLANE1, CPM, CRABP2, CRACR2A, CREG1, CRISPLD2, CROT, CSAD, CSF2RA, CSMD3, CSNK2A2, CTH, CTNNBIP1, CTSL, CUL4B, CX3CL1, CXCL8, CXXC1, CYB561, CYLD, CYP1A1, CYP24A1, CYP2R1, CYP2S1, CYP4F11, CYRIB, D2HGDH, DAD1, DCPS, DCUN1D3, DDIT4, DDRGK1, DDX54, DDX60, DEMA1, DET1, DFFB, DGKK, DHODH, DHRS11, DHRS13, DHRS7B, DIAPH2, DIO2, DKK3, DLD, DLG3, DLL3, DMRTA1, DMXL2, DNA2, DNAAF10, DNAJC15, DNAL4, DNHD1, DNM1, DNMBP, DNPH1, DOCK10, DOCK4, DOK5, DOLK, DORIP1, DPH2, DROSHA, DSN1, DTD1, DTNBP1, DUSP22, EDEM2, EDF1, EDN2, EDNRA, EEF1D, EEF2KMT, EFEMP1, EFHD2, EFNA3, EFR3B, EGFR, EHD2, EI24, EID2B, EIF1AD, EIF2AK4, EIF3B, EIF4E2, EIF4EBP1, EIF4G1, ELAVL2, ELF1, ELMO2, ELOA, ELOF1, ELP6, ENO2, ENOSF1, ENPP4, ENTPD6, EPB41L1, EPHA5, EPHB1, EPS8, ERCC2, ERCC6, ERI3, ERMARD, ESM1, ESRRA, ETV1, ETV4, EVI2A, EXO1, EXT1, EXTL3, EZH1, F11R, F3, FAABTP, FAAP24, FAM120C, FAM161A, FAM171A1, FAM216A, FAM217B, FAM219A, FAM220A, FAM222B, FAM234A, FAM234B, FAM86B2, FAP, FBF1, FBH1, FBLN5, FBXL2, FBXO31, FBXO48, FBXO9, FBXW10, FBXW10B, FCER2, FCHO2, FDX2, FERMT1, FGD6, FGF1, FGF11, FGF5, FGF9, FHOD3, FLACC1, FLNA, FLOT1, FLVCR2, FMNL3, FN3K, FNBP1, FOCAD, FOLR1, FOXD1, FRG2B, FRMD4A, FRMD5, FSTL1, FTH1, FTL, FUT4, FUT8, FYCO1, FZD3, FZD6, FZD7, G3BP2, G6PD, GAB3, GABBR2, GABPA, GABPB2, GADD45B, GALNT18, GAS2L1, GCH1, GCLM, GEMIN2, GFOD2, GFPT2, GINS3, GK, GLCE, GLRB, GM2A, GNAO1, GNAZ, GNPTAB, GOLT1A, GOPC, GORASP1, GPNMB, GPR156, GPR20, GPR3, GPR65, GPRC5B, GPS2, GRAMD4, GREB1, GREB1L, GRIN2B, GRK2, GRK6, GSAP, GSR, GSS, GSTK1, GSTM2, GSTM4, GSTT2, GSTT2B, GTF2H5, GYG2, H1-10, H2AC12, H2AC15, H3-3A, H3C1, HABP4, HACL1, HAGH, HAUS2, HBP1, HDDC2, HDDC3, HDHD2, HEATR3, HECTD2, HEMK2, HENMT1, HERC6, HIF1A, HIP1R, HIPK3, HIVEP2, HMOX2, HNRNPM, HOMER1, HOMER3, HORMAD1, HOXA10, HOXA11, HOXB9, HPCAL4, HPS3, HPSE, HSF1, HTATIP2, ICMT, IDE, IDH1, IFI16, IFIH1, IFNAR1, IFT122, IFT20, IFT27, IGF2BP2, IGSF3, IL1A, IL36B, IL4R, IL6R, IL7, IMPDH1, INPP1, INPP4B, INTS14, INTS7, IPMK, IRF2, IRS1, ISG20L2, ISOC1, ITGA2, ITGA6, ITGA7, ITGB5, ITPKA, ITPRIP, ITPRIPL2, JAG1, JAKMIP2, JMY, JUNB, JUND, KANSL1L, KANSL3, KAT2B, KAT6B, KATNAL1, KCNA1, KCNA2, KCNA6, KCND3, KCNG3, KDM1B, KDM5C, KDM8, KDSR, KEAP1, KIAA0040, KIAA1191, KIAA1549L, KIF1B, KIF3A, KIF5A, KIF9, KIFAP3, KIRREL3, KISS1, KLHL27, KLHL3, KLHL36, KPNA6, KRABD2, KRCC1, KREMEN2, KRT34, KRT80, KRT81, KRTAP4-2, L3MBTL3, L3MBTL4, LACTB, LAMA1, LAMA5, LAMC2, LAMP2, LARP4, LAT, LBR, LDLRAD3, LFNG, LGR5, LIG3, LIMCH1, LIN28B, LMCD1, LONP2, LONRF1, LOX, LPXN, LRCH3, LRP1, LRRC14, LRRC47, LRRC4B, LRRC4C, LRRC8A, LRRK2, LRRN4, LY6K, LY96, LYRM1, LYSET, LYSMD3, MAF, MAGEA10, MAGEA6, MAGEL2, MAMDC2, MAML2, MAML3, MAN2A2, MANEA, MAP1A, MAP1B, MAP2K3, MAP3K2, MAP3K20, MAP3K3, MAP3K7CL, MAPKAP1, MAPRE1, MARCHF2, MARCHF4, MARVELD1, MAST2, MAST3, MAST4, MBOAT1, MCCC2, MCM9, MCTP1, ME1, MEAF6, MED4, MEIS1, MET, METAP1D, METTL13, METTL14, METTL8, MGAT4A, MGAT5, MGLL, MICAL2, MIDN, MIF4GD, MINK1, MIOS, MIPOL1, MKKS, MLLT1, MLLT11, MLLT3, MMP13, MMP24, MN1, MOCS2, MOSMO, MPG, MPP4, MRGBP, MRPL33, MRPL45, MRS2, MSRB2, MTCL3, MTFMT, MTFP1, MTHFD1, MTHFR, MTHFSD, MTMR4, MUC15, MVD, MYEF2, MYL2, MYL9, MYO5B, MYOCD, MYOZ2, NADK, NAE1, NAPEPLD, NARS2, NAV3, NBPF1, NBPF15, NBPF3, NCAM1, NCK2, NCOA5, NDFIP2, NDUFA8, NEBL, NEDD4L, NEFL, NEGR1, NEIL2, NEK7, NES, NETO1, NFIX, NGLY1, NGRN, NIBAN2, NIPA1, NIPAL1, NIPAL3, NKIRAS1, NLGN2, NLRP1, NLRP10, NLRP3, NMNAT2, NOP14, NOXA1, NPC1, NPPB, NQO1, NRBF2, NRF1, NSMF, NT5C3B, NTN1, NTN4, NUDCD2, NUDT12, NUDT2, NVL, NXPE3, NXPH4, OGFOD3, OR2J2, OS9, OSBP, OSGIN1, OSMR, OTUB2, OTUD4, OXLD1, P4HTM, PABIR2, PAFAH2, PAIP2B, PALB2, PALD1, PALLD, PARD3, PARP14, PARP4, PAX2, PAXBP1, PBDC1, PCCB, PCGF1, PCGF3, PCGF5, PCGF6, PCIF1, PCMTD1, PCMTD2, PCSK2, PDCD1LG2, PDCD4, PDCD5, PDE1B, PDE3A, PDE5A, PDGFRB, PDIA4, PDK3, PDLIM1, PDSS1, PET100, PEX39, PGLS, PGM1, PGM2L1, PHC2, PHF11, PHKA1, PIANP, PIGU, PIGW, PIGX, PIH1D1, PIK3C2B, PIK3CD, PIKFYVE, PIM1, PIP4K2A, PITPNC1, PJA2, PKN1, PKN3, PKP2, PLA2G12A, PLCB1, PLCG2, PLCXD1, PLEKHG4, PLEKHH1, PLEKHJ1, PLK2, PLS3, PLXNA2, PLXNA3, PM20D2, PML, PMM2, PMS2, POLA2, POLH, POLR2A, POLR2D, POLR3E, POLR3F, POLR3H, POLRMT, PPDPF, PPIC, PPM1E, PPME1, PPP1R1C, PPP1R3C, PPP1R8, PPP2R2B, PRAME, PRDM4, PRDM5, PREB, PRG2, PRKAG2, PRKCA, PRLR, PRMT6, PRR4, PRR9, PRRT2, PSMA4, PSMB4, PSMC3, PSMC6, PSMD1, PTBP3, PTCH1, PTCHD4, PTGFR, PTGR3, PTN, PTPMT1, PTPN1, PTPN13, PTPN14, PTPN3, PTPN4, PUDP, PURG, PXDN, PXMP2, PYGO2, QPCTL, QTGAL, RAB13, RAB1B, RAB23, RAB36, RAB39A, RAB39B, RAB8B, RABEP1, RABGAP1, RABIF, RAD50, RAD54B, RAD54L2, RADX, RAET1L, RALB, RAN, RARA, RASA4, RASA4B, RASAL1, RBBP8, RBBP9, RBFOX1, RBM5, RBMX, RBPJ, RC3H2, RCC2, RCHY1, RCN3, REEP5, RELB, RELL1, REPS2, REXO4, RFC1, RFC2, RFFL, RFT1, RFTN1, RFXANK, RGS7BP, RHBDD1, RHBDF2, RHBDL3, RHEBL1, RHOB, RHPN2, RIC3, RIF1, RIMKLA, RNF122, RNF14, RNF141, RNF170, RNF19B, RNF40, RNF8, RPIA, RPL12, RPL37A, RPL38, RPL39L, RPL7, RPL7A, RPS15A, RPS20, RPS3, RPS6KA4, RPS6KA6, RPS6KB1, RPTOR, RRAGD, RRBP1, RSAD1, RSL24D1, RSPH3, RSPO3, RWDD2A, RWDD2B, S100A10, S100A16, SACS, SAFB2, SAMD11, SAMD5, SAMHD1, SAPCD2, SASH1, SAV1, SAYSD1, SBF2, SBNO1, SCAMP1, SCAMP2, SCCPDH, SCG5, SCML2, SCN9A, SDC2, SEMA3A, SEMA3C, SEPTIN3, SERINC1, SERPINB8, SFMBT1, SFXN4, SGMS1, SGPP1, SH3BP4, SH3D19, SHANK1, SHISAL2B, SHTN1, SIM2, SIRT7, SLAMF7, SLC10A5, SLC16A14, SLC16A9, SLC18A2, SLC18B1, SLC1A4, SLC25A15, SLC25A30, SLC25A37, SLC25A6, SLC26A2, SLC26A7, SLC2A11, SLC2A3, SLC31A1, SLC35A4, SLC35E3, SLC36A4, SLC37A1, SLC38A9, SLC45A3, SLC46A1, SLC49A4, SLC4A8, SLC66A1, SLC7A11, SLC7A2, SLC9B2, SLCO1B1, SLCO5A1, SLFN5, SLX4, SMAD1, SMAD4, SMAGP, SMAP1, SMARCAL1, SMARCC1, SMC6, SMIM14, SNAI2, SNAP23, SNAPC1, SNCA, SNIP1, SNRK, SNRPN, SNX14, SNX4, SNX7, SON, SOX4, SP140, SPATS2L, SPECC1L, SPHK1, SPIRE1, SPP1, SPRING1, SPRY2, SPRYD3, SPTBN2, SQOR, SRPK2, SRPRA, SSU72, STAC, STAMBPL1, STARD7, STC1, STIP1, STK10, STK32C, STK40, STN1, STON2, STOX2, STRADB, STX17, STX1A, STX2, STX3, STXBP5, STYK1, SUCLG2, SUMF2, SVIP, SYF2, SYNGR3, SYT11, SYT16, SYT2, SYTL3, SYTL5, TAF1B, TAF1D, TAF2, TAF4B, TAF5, TAF7, TAF9B, TAOK2, TAOK3, TAPT1, TARBP1, TATDN2, TBC1D2, TBC1D24, TBC1D25, TBC1D5, TBC1D7, TBCEL, TCAIM, TCEAL9, TCF3, TCF7L2, TDO2, TDP1, TESK1, TEX264, TEX35, TFDP1, TFDP2, TFPI, TGFB2, TGFBR3, TGIF2LY, TGM2, THAP7, THOC1, THOC2, THOC5, TIAM1, TIGD6, TIGD7, TIMELESS, TINAGL1, TM4SF1, TM4SF19, TM9SF4, TMCO4, TMED3, TMED4, TMEFF1, TMEM109, TMEM116, TMEM143, TMEM145, TMEM154, TMEM156, TMEM158, TMEM170A, TMEM185B, TMEM192, TMEM200B, TMEM203, TMEM208, TMEM218, TMEM244, TMEM255A, TMEM267, TMEM51, TMEM63A, TMEM63C, TMEM65, TMEM70, TMEM71, TMEM80, TMSB4X, TMTC1, TNIP2, TOB1, TOMM20, TOMM6, TPCN1, TPCN2, TPI1, TPM1, TPTE, TRAF1, TRAM1L1, TRERF1, TRIM65, TRIM8, TRIR, TRIT1, TRMT1L, TRMT2B, TRPC3, TRUB2, TSEN2, TSGA10, TSLIG3A, TSPAN12, TSPAN2, TSPAN5, TTC7B, TTLL7, TTPAL, TTYH2, TUBA4A, TUBB2A, TUBB4A, TUBGCP4, TVP23C-CDRT4, TXNIP, TXNRD1, TXNRD3, U2SURP, UBE2D4, UBE2M, UBE3C, UBE3D, UBN1, UBQLN4, UCK1, UFC1, UGP2, ULK1, UNG, UPK1A, UPK3BL1, UQCC6, UQCR11, UROS, USF1, USP10, USP18, USP35, USP38, USP40, USP53, UTP18, VAC14, VAMP1, VAMP7, VANGL2, VARS2, VAT1L, VDAC1, VDAC3, VDR, VEGFC, VEPH1, VGLL2, VLDLR, VPS26B, VPS37C, VSTM1, VWA5B2, WASF2, WDR59, WDR5B, WDR76, WDTC1, WIZ, WSB2, WWTR1, XIRP2, XRCC6, YEATS4, YJU2, ZBED8, ZBTB11, ZBTB12, ZBTB20, ZBTB4, ZBTB41, ZC3H7B, ZDBF2, ZDHHC1, ZFP1, ZFP36L2, ZFP69B, ZFYVE9, ZKSCAN2, ZMYM4, ZNF23, ZNF236, ZNF251, ZNF281, ZNF30, ZNF33B, ZNF385A, ZNF428, ZNF429, ZNF445, ZNF45, ZNF451, ZNF518B, ZNF530, ZNF551, ZNF557, ZNF581, ZNF582, ZNF600, ZNF609, ZNF654, ZNF667, ZNF74, ZNF76, ZNF768, ZNF780A, ZNF782, ZNF783, ZNF786, ZNF850, ZSCAN29, ZSCAN30
Column: 13059_2022_2800_MOESM2_ESM.xlsx-siJUNB-848_vs_siCt-Table_S1_siJUNB_vs_siCt_regulated_genes
Caption: Next, to gain insights into the transcriptional network regulated by JUNB, U**2**  Additional file 2: Table S1. Regulated genes in siJUNB-transfected cells compared to siControl-transfected cells

Genes (220): ADCK1, ADGRL4, AGAP6, AK4, ANKFY1, ANKRD26, ANO3, ARRDC3, ARSJ, ATG4A, ATP10D, ATP11C, ATP8B2, BANF1, BLMH, C1orf56, CAB39L, CALU, CAMSAP3, CAPN6, CARNMT1, CASTOR2, CCNE1, CDA, CDH4, CDS1, CFAP418, CHST4, CITED1, CITED2, CORIN, CORO2B, CTNNBIP1, CXCL8, CYP2R1, CYRIB, DCUN1D3, DEMA1, DET1, DIAPH2, DLG3, DNAAF10, DOK5, DOLK, DTD1, EDNRA, EEF2KMT, EFNA3, EFR3B, EHD2, EIF3B, EIF4E2, ELOA, ELOF1, ENPP4, EPB41L1, ERCC2, ETV1, ETV4, EVI2A, EXO1, EXTL3, FAABTP, FAM216A, FAM217B, FAM86B2, FBXO48, FGF5, FHOD3, FLVCR2, FUT4, FZD3, GABPA, GABPB2, GALNT18, GAS2L1, GCH1, GFPT2, GLCE, GOPC, GPNMB, GPR156, GREB1, GSTM2, H1-10, H3-3A, HIPK3, HIVEP2, HOMER1, HPS3, IFI16, IFNAR1, IL36B, IPMK, ISOC1, JAG1, JUNB, KIAA1191, KRABD2, KRCC1, LAMA5, LARP4, LDLRAD3, LIN28B, MAGEA6, MAML3, MAP3K20, MAPKAP1, MED4, METTL8, MICAL2, MRPL45, MSRB2, MYOZ2, NAPEPLD, NEBL, NFIX, NGRN, NRBF2, NSMF, NTN1, NTN4, OSBP, OTUB2, OXLD1, PABIR2, PAFAH2, PDLIM1, PGM1, PGM2L1, PIK3CD, PKP2, PLCB1, PLS3, POLR3F, PPDPF, PRDM5, PRLR, PTGR3, PTPMT1, PTPN1, PTPN14, PUDP, PXDN, PYGO2, RAB36, RAB8B, RAD54L2, RAET1L, RBPJ, RC3H2, RELL1, RPL38, RPS15A, RPTOR, RSL24D1, RWDD2B, SASH1, SAYSD1, SBNO1, SFXN4, SH3D19, SHISAL2B, SIRT7, SLC16A14, SLC25A15, SLC26A2, SLC2A3, SLC36A4, SLC37A1, SLC49A4, SLCO5A1, SLFN5, SLX4, SMAP1, SNAI2, SNIP1, SNRPN, SPRING1, STAMBPL1, SUMF2, SYNGR3, TAF9B, TAPT1, TBC1D2, TBC1D24, TGFB2, THOC5, TIGD6, TIMELESS, TM9SF4, TMEFF1, TMEM158, TMEM185B, TMEM208, TMEM65, TOMM20, TRUB2, TSPAN12, TSPAN2, UBE3D, UPK3BL1, UROS, VAMP1, VAMP7, VEGFC, VLDLR, WSB2, YEATS4, ZFP36L2, ZFYVE9, ZMYM4, ZNF23, ZNF30, ZNF429, ZNF451, ZNF518B, ZNF600, ZNF76, ZNF786
Column: 13059_2022_2800_MOESM2_ESM.xlsx-High-confidence_regulated-Table_S1_siJUNB_vs_siCt_regulated_genes
Caption: Next, to gain insights into the transcriptional network regulated by JUNB, U**2**  Additional file 2: Table S1. Regulated genes in siJUNB-transfected cells compared to siControl-transfected cells

Genes (26): ARSJ, CDA, CDH4, CORO2B, ERCC2, ETV4, EVI2A, GPR156, GREB1, HIPK3, IPMK, MAP3K20, MICAL2, PGM1, PIK3CD, PRLR, PTGR3, PTPN1, RBPJ, RPL38, RPTOR, SLC36A4, TBC1D2, TGFB2, TIGD6, TSPAN2
Column: 13059_2022_2800_MOESM6_ESM.xlsx-Table_S5-Table_S5_JUNB-Regulated_direct_candidate_target_genes
Caption: analysis. The identified peaks were assigned by annotation to the closest gene TSS to 209**6**  Additional file 6: Table S5. High-confidence JUNB regulated genes containing JUNB binding sites of ChIP-seq analysis

Paper: PMC9733061 (part 2 of 2)
